Gene lists read by software from the paper's tables and supplementary files (Rummagene). Names were converted to human gene symbols, whatever the organism studied; row order is not kept.

Genes (1804): PAK3, ARRDC3, CCL20, CEACAM1, SSTR2, CRYM, ZC3H12C, ELL2, ZC3H11D, P4HA1, CCNG1, CD74, ST3GAL1, IL15RA, TRIM26, SINHCAF, TLR6, RSF1, ZNF451, C1orf52, KIAA1217, MINDY2, TTK, AZI2, LPXN, FAM110A, ZNF165, OASL, FOXO3, NGF, CLIC4, TNFAIP8, PML, SIRT6, THUMPD2, NBN, NMI, MED13, CALHM5, METTL4, TMEM163, ADPRH, ZNF107, ETS1, ARHGAP29, RND1, PAPLN, THAP10, CLMP, ZNF277, AGBL2, IPPK, RAB23, NR4A3, SLC8A1, SLCO5A1, FAM76B, TNFSF13B, ZNF24, SRP54, APPBP2, TBX2, RBM43, CCSER2, PAQR3, GPR156, FRMD6, AEN, CNOT4, H1-0, PPP1R15A, RNF144B, TEP1, STARD4, ROS1, MIER1, CYP1B1, CLIC2, GATA3, C9orf72, TTC28, FSD1L, ZNF274, ARMCX5, RP2, RGS9, CAMK1G, ARL6, FBXO5, SMCHD1, TENT5B, MCTP1, G0S2, CDCP1, MIDEAS, UAP1, TIFA, STARD13, SEMA3A, ZC3HAV1, SH3RF1, CCDC59, OBI1, ZNF79, ZNF181, PNLIPRP3, S1PR3, TNIP1, C5orf22, BHLHE41, IFIH1, CCDC66, FRS2, SLC31A2, CREB3L1, GLMN, ABL2, MYC, PPIL3, XRCC4, ERN1, RNFT1, ANO9, MMP19, PLAUR, UBE2Z, CCNT2, HBP1, RELB, SESN2, FOXO1, GPD2, ZP4, ARHGEF2, GAS2L3, BCL2A1, CYP7B1, SPPL2A, CD68, SSH1, SAMHD1, ZNF45, ZNF420, IFI44, RBMXL1, RELCH, PAIP2, ZNF606, TTC39B, BCL10, C3orf38, SPINK13, FA2H, SFR1, PATL1, NRG2, PTER, NEURL3, STEAP1, ZNF460, ATP2C2, SLC22A1, ZNF141, ZNF134, ITSN2, RFPL4A, MIX23, ZNF717, GRB10, PLAAT4, PLAT, SLFN11, TRADD, KCNK5, ZNF432, SCFD1, TNF, FOSB, NFKBIE, PIM3, NAPB, SERPING1, TMEM132A, JUNB, FAM222A, PLK3, MAP3K1, HCAR2, TAC3, NSRP1, CD47, SAR1A, SLC35G2, MTERF3, REL, HCAR3, SHISA9, GOLGA4, UBN2, CLN5, RIPK2, LRCH1, DNAJB9, GNA13, ZNF761, ZNF280C, SWT1, N4BP2L2, ARID3B, SLK, ZNF267, DMRTA1, TFPI2, IFT25, AADAC, GIMAP2, CASTOR1, ZNF680, CPM, GINM1, FLT3LG, SH3KBP1, TRMO, DUS4L, SAV1, JMJD1C, ZMIZ2, ZNF227, EAF1, XKR8, PEX7, JAG1, CHRNB4, ACKR1, PHF10, AP4E1, METTL18, TTC9B, MX1, GBP2, CXCL3, ZNF75A, NTNG2, HROB, CFLAR, NT5C3A, VEZT, SMC6, H4C8, KCNQ4, FMNL1, ZNF221, GPBP1, ZNF620, GOLT1A, VIM, STX1A, CMAS, CEP170, ZNF383, IGFBP6, ZNF567, GBP1, POPDC1, FOSL1, KCNMB3, KCNK1, TMEM170A, JAK2, FBXO11, DAB2IP, FGF5, HRH1, S1PR1, IL7, CD58, SPRY4, PSTPIP2, IFIT2, SKIL, HLA-C, TRAF6, UVRAG, CREBRF, TAF4B, GALNT12, NRG1, BBC3, OAS2, TMEM216, HERC6, DCP2, SIRT1, LAMTOR3, STK38L, STAM2, HDIP1, ZNF17, RET, UEVLD, ZBTB17, NOC3L, GPATCH2L, CASP8AP2, MTHFD2, SCN3A, IFIT3, GPR176, GBP3, HYCC2, TNFAIP6, VNN1, KIFAP3, CBLN3, SHB, BAZ2B, ERAP1, LRIG1, CD83, PDLIM7, CGRRF1, TEC, FNIP1, TMEM161B, ELF1, TICAM1, ZNF571, RPS6KA6, CDC42EP2, RANBP6, ZNF766, LST1, NKX3-1, ICAM1, CEP295, ADAMTS6, BACH1, CCDC174, HERC4, C6orf141, THAP1, ZFP1, CCDC91, USP37, PIGP, NR0B1, ZBTB43, NFE2L3, KPNA5, FCGR1A, C2orf42, VCPIP1, CD82, TGIF1, PTEN, IRAK2, TMED7, ORC2, ATF7IP2, IL4R, PRLR, CA8, SPRY1, MSANTD3, NDRG1, KDM6B, BBS10, WBP4, CDK18, STYK1, NFIL3, SPOCK1, BTG1, CDC14B, IFNL2, ZNF212, ERBIN, ANTXR2, KRT17, ZNF256, PDLIM4, OAS3, ZSWIM3, PICALM, NCK1, CEP57, ZNF597, ZFP36, CLTRN, SLC35G1, RWDD2B, RAB9A, FAM107B, CLEC17A, EIF3J, C1QTNF1, GMIP, CCDC68, MASTL, IL33, ZNF217, KGD4, KLHL21, KLRC2, MCAM, C21orf91, SBSN, IL34, POC1B, ITGB8, MCC, LIN37, PLAAT2, ITPRIP, NR4A2, PITPNC1, DNAH17, VCPKMT, LRIF1, PNPLA8, ZNF765, PI3, APOL3, IFNGR1, AMHR2, STK17B, IRF1, PRRG1, ZNF670, AFTPH, ACSL4, UBA7, PANX1, GRAMD2B, ADAMTS9, ZNF19, RRAD, EYA3, RASGRP1, RNF13, ICAM4, CXCL8, YY1AP1, DDX60, ZDBF2, PIH1D2, TNFAIP3, BTN2A2, DRAM1, CNKSR3, PDE4B, ABHD18, PLA2G4C, PPP2R5B, IL6, H2BC17, SUMO1, RIF1, HMSD, L1CAM, SLC71A1, NUPR1, REV3L, ZNF582, PLCL2, SEC24A, HDAC9, ODR4, PLXNA2, TNIP2, ZNF699, DDX60L, HACD4, CSNK1G3, APOL1, ZNF281, AKR1B15, GNRH2, BEST3, ZNF518A, PTGS2, TPK1, PGF, CERT1, RICTOR, C5orf15, BMPER, IL11, TMEM150B, EGR3, PLCB4, CALM2, PHC2, ZFP37, IRAK4, PRMT9, TUT7, OXSR1, ETS2, H2BC11, TUBB2B, ERO1B, EHD4, MYEOV, CBS, ZFP30, PDGFB, KLF6, SUSD4, LTN1, MLLT3, RPAP2, PSMB10, SLCO1B3, SUCO, MAFF, COXFA4L3, CYTH1, ERCC8, PPP1R12A, KYNU, SCAND3, LHFPL6, PRDM1, NEK7, OLR1, NFKBIL1, SECTM1, PLK4, ZNF549, ZSWIM4, COL17A1, CCR4, ZNF416, ZNF182, CDKL3, MYBL1, ATF1, POLR1F, RASSF10, LRIG3, N4BP1, ZFHX2, PJA2, ARID5A, ZUP1, RAP1B, POC5, NEDD9, SAMD9, TDO2, SCARF1, TAP1, RASGRP3, NUP54, IL1A, AVL9, CIITA, MCL1, RASSF3, RASEF, NFKB2, ERAP2, MFHAS1, PTPRO, CD163L1, PPP4R2, SLC2A13, MX2, TYMP, VPS50, VEGFC, MMP9, CH25H, BBIP1, SLC12A7, SNAPC4, ZNF583, BHLHE40, BTN2A1, GSAP, BMP6, CASP10, ZNF658, SERTAD2, BRAF, PLEK2, SYT1, TMEM156, TAF13, BTN3A1, PDE10A, ARHGAP42, PLEKHO2, OGA, GSKIP, FOXC2, SMURF2, DDIT3, SLC9A9, FOXA2, RYBP, TATDN1, SAMD4A, CCDC82, OAS1, RAB39B, C12orf60, PSORS1C2, ACTN2, ZNF646, TUBB2A, OCLN, PPP2R3C, ZNF26, TPBG, LACC1, NAV3, ZNF624, ZNF529, FUT4, TENT2, LRRC37B, LCOR, ARHGAP31, BRSK1, NEDD4L, UBE2L6, ZNF654, NFAT5, ZNF564, DUSP16, HS3ST3B1, IKBKE, GABARAPL1, PLEKHA4, TRAF1, C19orf12, SPHK1, DBF4, HOATZ, FERMT2, SDAD1, CHGA, SSH2, RSRC2, C1GALT1C1, ARHGAP24, ZNF296, YAE1, XRN1, MAP3K7CL, WAC, CTHRC1, ZNF462, MAP4K4, ETV3, ACAN, SOCS2, C1QL1, HES4, NOVA1, C6orf58, ST8SIA4, FILIP1L, EDNRA, MMP10, ZNF480, MINDY3, TRIM22, PARP14, SELENOF, DCUN1D3, BCAS2, IRF9, RGS20, H2BC26, NOCT, RSAD2, GCNT4, ZGRF1, KCNT2, EFNA1, PHLDA1, RTP4, ASS1, DPP4, ZMYM5, FCMR, CD40, GORAB, GPR132, DTWD1, CCN1, ANKRD1, MXD1, CCL27, DUSP11, IER3, ALKBH1, PGBD5, ISG20, SPATA6L, TMC8, VPS54, EOMES, MIER3, ZNF621, UBA6, TRIM21, ACHE, AKAP10, C4orf33, CEPT1, SMCO2, NAB2, DENND5A, ZNF594, DNAJC15, ZNF146, HSD17B7, TRNT1, ZNF474, CDK6, ZEB1, FERRY3, KDM2A, FBXO8, ATP6V1C1, STX11, NUFIP2, ARID5B, TCIM, IFI27, ZNF585A, ATG14, VRK2, CD44, IGDCC4, SIX1, SDCBP, SHLD2, CCDC90B, TRIM29, CRBN, WHR1, TMEM158, ZNF627, SLC6A12, AZIN1, RALA, ANKRD33B, PPP1R18, PAG1, AQP9, OTUD7B, POPDC2, NT5E, ZC3H12A, TBCEL, XBP1, ZNF461, ADGRE1, B3GNT5, BDP1, IL23A, ZNF304, RIMOC1, RRAGC, PBX4, RALGAPA1, TTLL6, DRAM2, MYSM1, ZNF678, SERPINA1, ECT2, CHD2, TOGARAM1, CEBPB, TBC1D22B, STAT1, ZNF214, CWC22, MTMR10, DTX3L, ADRB2, RELA, CITED4, CBLL1, CMTR2, RHBDF2, TLR1, CXCL1, LGALS8, NCOA7, RGL1, TMEM39A, ALOXE3, ZFP91, TGFA, APOLD1, CCL3, ARL4A, C16orf46, DNTTIP2, RNF111, TAPBPL, ADAP1, TMEM106A, ARHGAP26, KCTD9, STOML1, GTPBP2, PLAU, FIRRM, NUCB2, GFPT2, MYLK3, FOXN2, NEDD1, MIS12, PARP12, PPP3CC, ZFP3, AP5Z1, MALT1, MLKL, ZNF845, SLC39A8, PTGER2, CTSS, KLHL28, CXCL10, TRAPPC6B, MAP4K3, PAX8, IER2, NCF2, ARHGAP10, NAV2, BATF2, PELI1, ZNF436, POLR3C, FRMD4A, GADD45B, PRPF39, GEM, SNX14, SAMD8, KLF7, ANKRD22, TRPM7, CHD1, ENC1, KCNQ5, TYRP1, CEBPZ, SHOC2, LGMN, NRBF2, ZNF638, PON1, RBIS, SLC9A8, MICB, RUNX1, B2M, PHLDA2, SCYL2, H2BC21, CDK17, HELQ, BATF3, HAP1, ZSCAN12, UBLCP1, LCP1, MARCHF7, GPX3, B3GNT2, ABCA1, HOXB9, ZNF774, SACK1G, FMNL2, RUNX2, RAI14, TXNL1, SLC43A3, NPTX1, C6orf62, NKX2-8, PTPRK, TLR3, USP43, PLPP3, SLC15A3, TNFRSF10B, CTTNBP2NL, ICAM5, ST7L, RASSF9, LIF, ZNF615, TMTC2, TMED5, AKIRIN1, RGS4, PROX1, HSPBAP1, ZNF302, SCOC, DUSP8, FAS, KDM7A, IFNGR2, DDX21, SCYL3, IL27RA, KDM4C, IPMK, HIVEP2, GBP4, EFEMP2, CSF1, CALCOCO2, RPGR, TRIB3, MARCHF4, HLA-E, ITGA5, LYSMD3, IFI30, RLF, CLDN12, RAET1L, TLR4, LAYN, TIGD6, LRRC1, PID1, LGALSL, SYNGR3, CCL4, SFRP5, TTC29, ZNF101, DHRS2, OTUD1, GPM6B, CCP110, WTAP, NIPBL, ZEB2, KPNA7, AP1S2, PCDH1, ANAPC10, XPA, CSGALNACT2, FGF2, DNAAF19, ARL5B, SCG5, TIAM2, COL5A3, HERPUD1, PTGER4, TP63, SP140, DUSP10, STAMBPL1, ZNF721, INA, LARP7, ZNF671, ZNF197, SOX9, ADORA2A, AMTN, IFIT5, SLC30A7, RSPO3, ZNF222, MPHOSPH6, TRAF2, HECTD2, AHCYL2, CYB5R4, PRDM8, B4GALT5, RBMS1, LINS1, KBTBD2, DNAJC1, ANGPTL4, STMN4, ITGA1, SP8, CARD16, PTPN12, HLA-F, ING1, RIGI, ZNF502, ITPKC, VANGL2, SUPT20H, PISD, MAFK, PLXNA4, ZNF211, BTG4, PTPRR, LRRCC1, TANK, PSORS1C1, TAB2, ZNFX1, ZFP82, MED30, USP53, USP33, LAMP3, SBNO2, EREG, CNOT12, C10orf88, S100A3, NLK, KCNQ3, KRCC1, GATA6, NAMPT, BIRC3, KLF9, SELENOM, ZNF613, ZNF394, CDK1, YIPF4, ZNF510, CCNH, IFITM2, CARS1, DDX20, NR1D2, RFTN1, CEP83, DMXL2, SPG11, P4HA2, SP110, PRSS16, C8orf48, IL15, SERTAD1, ZNF675, TFPI, MAN1A1, OGFRL1, TMEM35B, CLDN1, BROX, MITD1, NUAK1, UBR1, PIM1, MTMR4, PIBF1, VSTM1, YJU2B, DMBT1, CFB, KDM6A, CDKN2AIP, ZNF562, CD55, STC2, SLFN5, ARID4B, TMEM62, TXNDC9, SAMTOR, CDC37L1, DUSP6, EEF1E1, LATS2, STAG2, CLEC2B, COPS2, KYAT3, HES1, CCDC9B, ZFAND1, ZNF775, MTF2, NSUN3, TNFAIP2, FOS, ACTR6, NFKBIB, ZNF773, RIPK4, SEMA7A, ARID4A, CDC14A, FOXD1, CHAC1, TRIM36, TMEM123, IFI44L, MDM2, OSER1, ERP44, ZNF184, CREB5, GDPD1, FANCL, SUB1, LYPLAL1, SMAD1, BTG3, HSPB8, ZNF350, ITGB3, ELF4, CGGBP1, ZNF260, CYP2R1, NECAB1, PMAIP1, EXT1, RBM48, ZNF189, NIBAN1, THEMIS2, SOCS3, MAPK8, VCAM1, JAZF1, CXCL5, RGS2, ZNF180, PPA1, NFKBIZ, STAMBP, IL6ST, BPGM, IFNL1, TNFRSF8, ZBTB1, MAP2, ZHX2, PLA1A, TET2, LIPG, CXCL11, RHBDL2, ARHGAP5, STC1, LGALS9, APOL6, BLZF1, CYP27B1, ORC3, APLF, EFCAB13, GABPB1, U2SURP, MTBP, EPC1, MORC3, ZNF140, TMF1, IFNL3, RHEBL1, ELL, ZNF254, C12orf56, NEK1, DDIAS, SLC25A37, BLTP3B, PLOD2, WAPL, GTPBP10, SPMIP4, RASSF8, MGAT4C, ENTPD7, ZNF230, ARSJ, GOLGA7B, PHF21A, MAP3K8, AMPD3, C11orf96, CDV3, PODXL, TRIM47, ZNF426, IL24, PRUNE2, ZNF419, LAMC2, IFRD1, TIPARP, ISG15, FAM153A, CGAS, CEP350, ZBTB10, IFI35, ABTB2, ZNF235, CLK1, CYTH4, ALX1, ILDR1, FAM221A, FNDC3A, ZNF136, CCNL1, MYD88, ZNF430, IFT74, AASDHPPT, ZNF280D, ZBTB21, LIN52, FAM167A, ERI2, CARD6, IRGM, ZFC3H1, CENPC, HLA-DOB, BMP2K, CAPZA2, NEDD4, ZNF780B, CCDC50, CCNT1, CEP162, ZNF283, ZNF268, HAS3, RGMB, DNAJB5, H2AC6, SERPINB7, FGF18, FYN, IRF7, RAP2C, INO80, C3orf52, ZNF398, QKI, IFITM3, GCH1, CREBL2, TMEM50B, DENND4C, SLCO3A1, GBA3, TNFRSF19, SLC25A25, SLC22A4, ZNF7, SRFBP1, ZSCAN16, IL10RB, STX3, POLK, ZNF300, PIK3AP1, CCDC181, TBC1D10A, MOB3B, DHX58, ANKLE2, UBE2B, WHAMM, CIRSR, ZNF225, PNRC1, LDAF1, CFH, ZNF12, IQCB1, ALG11, H2BC5, GREM1, OSTM1, NUAK2, MAP2K3, SLMAP, CEBPG, LIG4, ZFP36L2, NUMB, ACOT4, OXTR, H2BC15, MB21D2, TMEM135, INHBA, ZNF655, AK4, KLF4, HELZ2, ZNF791, EBI3, HSCB, SOCS1, RAC2, TRIM38, CA13, GOLT1B, KCTD11, CAPG, HMGA2, UTP23, CPEB4, SAMD9L, EPC2, PHF11, FEM1C, VDR, DMXL1, TUFT1, EGR1, RRM2B, RPS6KC1, ZNF14, NFKB1, CXCL2, ODAD4, FCHO2, TMEM171, IFIT1, CTSE, SWAP70, SERPINE1, DTX4, MUC13, ADIRF, FST, CLDN4, S100A2, SOD2, NT5C2, RUMY2, ADAMTS4, UBC, ADD3, RNF19A, EHD1, ZFP36L1, ERCC6L2, CHMP4C, MAST4, TAF1D, DNTTIP1, TNFRSF1B, AFF3, FGD6, PPEF1, STAT2, ARL13B, GCA, ZNF780A, SLC25A46, RUFY2, H2AC15, SPAG1, RAB5A, CPEB3, TAP2, MEAK7, GIPR, MST1R, MGAT2, BMP2, IFNB1, CTSO, TENT5A, LGI2, SERPINB8, RSBN1L, NKAPD1, PARP10, EFCAB5, ZNF595, KLF3, GPR160, SH2B3, RBM18, PPM1K, ASNS, HELB, DYRK3, CSGALNACT1, HIP1R, PSME2, ZNF641, CCL2, ZNF559, MARCKSL1, ZNF772, GJB3, PPP1R15B, TMEM40, USP1, FAM13B, TBC1D31, TBC1D23, PSMB9, RASAL2, CCDC117, OPTN, TMEM88, STAT5A, MSX1, MKLN1, IL2RG, ZKSCAN8, CD2AP, SH3GLB1, ATOSA, ELOVL7, ZNF710, SRGN, TMEM52B, PDE4DIP, CP, FAM111A, OR2B6, HOMER1, LETM2, GBP5, SIX4, SLC2A6, PLEKHG1, TRMT11, LAMB3, OTUD6B, SH2D5, FAM135A, ATP2B4, KLRC3, ABCA5, EFCAB7, ZNF543, HBEGF, C20orf141, ARL14EP, INO80D, BBS12, SDC4, HSPA5, ZNF280A, RAB2B, CD274, KLHDC7B, CFAP57, ZNF438, NECAP2, DNMBP, ARL14, NRIP1, CREB1, PTX3, WDR44, UGCG, UNC13A, SAT1, SP100, BAZ1A, EVC2, MED17, MTSS1, OTUD4, MMD, USP15, KLF2, PLEKHF2, MAP3K10, PDCD1LG2, LTB, ATXN7, CLIP2, SPAG9, SNX16, HLA-B, BTC, SLC16A3, CMPK2, EXOC1, ATP2B1, INTS6, BMAL2, CAPRIN2, ZNF195, GLI1, IL7R, ROBO1, CCL17, DIAPH2, TMEM167B, TMEM67, R3HDM2, C4BPB, TSPAN11, CSF2, ZMYM2, EGR2, PPP1R3C, ITGA2, KRABD5, UBE2D3, FAM53C, HEATR9, IDO1, PCNX4, CNST, CA9, LHX8, DEPDC1, RBMS3, CHEK2, JUN, ABCC9, TIPIN, AMOTL2, RSPRY1, ZNF644, TRIM35, CASP1, MCPH1, ABCG1, GPATCH2, SP140L, RSBN1, HECA, CYLD, C11orf68, RHOB, PNPT1, ULBP2, RAPH1, HNRNPA1, ARAP2, BIRC2, IL12A, NSMCE2, TSC22D2, USP25, ARHGEF3, UBD, DUSP5, FYB1, GADD45A, CSRP1, LMO2, ZNF410, KCNN1, CSF3, ARC, GNPNAT1, CTDSPL2, CHST2, FMNL3, NECAP1, POGLUT1, TGDS, XAF1, BIK, NR4A1, PLSCR1, ADM2, ZNF639, EIF2A, STING1, TGIF2, PNRC2, IL1B, RNF169, FNDC3B, CPA2, TYW5, FGF20, UCHL3, TRIM8, ZNF566, CDC27, CACNB1, PARP9, FBXL5, ROR1, PLA2G4A, EGR4, DPF3, ATAD2B, TRIM5, RFFL, COQ10B, ETV7, ZCCHC7, IFI16, ZSCAN26, ESCO1, H2BC18, DENND4A, ZNF697, HAS2, HSD11B1, APOL2, NPHS1, TNFSF10, WARS1, NFE2L2, PROSER2, LAP3, C5orf34, TNFRSF9, ING3, CR1L, TUBE1, POT1, KLHL29, HERC5, ZNF570, RNF19B, IFI6, GRPEL2, VXN, ZBTB2, SLC16A6, RMP64, MSC, ZNF484, IFNAR2, SLC41A2, NCR3LG1, EXOC3L4, C1orf74, SETX, HLA-A, MAP3K13, ZNF431, CENPL, CIMAP1B, ZNF223, SHFL, ZNF558, PHLDB2, ATF3, H4C16, NIPAL4, POLR2K, SMIM29, ARHGAP12, MTERF1, XDH, NR1D1, ZNF175, COL8A1, ZNF155, LAD1, RASSF5, CSRNP1, DCP1A, CEP135, SMTNL1, SMOX, CPNE8, CCNYL1, PRRG4, SUZ12, TLR2, ITM2B, CYP1A1, ADGRE2, SLU7, ITGAM, LRRC8C, CCDC30, NEMP1, ICOSLG, HIVEP1, SQOR, KLF10, POMP, CAMK4, CCNG2, ZNF468, SPRY2, PLCG2, BTN3A3, FAM117A, TMEM87B, SNAPC1, S1PR2, ACVR2A, VPS26A, SENP1, IL32, LMCD1, ZNF585B, CHST11, PPP1R21, MAP4K5, CHIC2, LIMA1, RBAK, P4HA3, ABRAXAS1, NFKBID, RHCG, TRIM39, SELE, PATL2, ATG7, RGS17, CCL5, SNAI2, KRT34, ETNK1, PRRX1, IPO7, CD38, IFITM1, TRANK1, ARHGAP22, MAPK6, NGFR, WASHC4, CCDC71L, PIGA, RCSD1, GMPR, ZNF160, TSLP, AEBP2, SERPINB9, TIMD4, ADPRM, SMARCA5, TRPA1, USP18, RAB24, FZD4, ABITRAM, N4BP3, BAMBI, MNAT1, CITED2, TAF1A, CDK5R2, TMEM233, CCDC85B, SOX13, RNF24, MAP3K5, ZNF674, PLK2, ADTRP, AHR, NLRC5, NFKBIA, ANKRD26, ZNF569, ATXN7L1, MIS18BP1, BST2, ZNF200, FOXP1, TAF7, PPP4R4, KCNG1, IL4I1, ACSL5, SYNE3, FNTA, ZNF292, SLC6A15, FNIP2, INTS12, DNAJC2, ATP4A, MFSD2A, NIPAL1, RASA2, SEPSECS, GJC1, ZNF22, TDRD7, RRAS2, ZBTB32
Column: 1701764_Excel1.xlsx-Sheet1-Top_2000_FPKM_in_Figure_S; 1701764_Excel2.xlsx-Sheet1-Top_2000_Log2FC_value_in_Figure_S
Caption: http://advances.sciencemag.org/cgi/content/full/3/9/e1701764/DC1

Paper: PMC5609842
